Paper: PMC8646768
Source: Rummagene, which extracts columns of genes from supplementary tables. Genes are given as human symbols even where the study used another organism, and not in the table's order.

Column: RMV-32-0-s001.docx-0-Initials
Genes (18): ADAM17, AXL, CCL2, CTLA4, EGFR, GAS6, HMGB1, IRF3, MERTK, NLRP3, SIRT1, SIRT2, SIRT4, STAT1, TF, TLR4, TNF, TYRO3
